Paper: PMC9486006
Gene lists read by software from the paper's tables and supplementary files (Rummagene). Names were converted to human gene symbols, whatever the organism studied; row order is not kept.

Column: Table_1.XLSX-DEGs_in_E30-infected_U251_cell-Gene_name
Caption: E30 infection of U251 cells, these DEGs were used for GO and KEGG analyses (**Supplementary Table 1**)  Differentially expressed genes in E30-infected U251 cells and in E30-infected ICR suckling mouse brain tissue  Click here for additional data file
Genes (2382): A2M, AARD, ABAT, ABCA4, ABCB1, ABCC6, ABCC8, ABCG4, ABHD12B, ABLIM1, ABLIM2, ABTB3, ACACB, ACAN, ACBD7, ACCS, ACE, ACKR4, ACOT7, ACOXL, ACP3, ACSBG2, ACSL1, ACSL6, ACSM3, ACTL6A, ACVRL1, ACY1, ADAM11, ADAMTS1, ADAMTS10, ADAMTS13, ADAMTS14, ADAMTS17, ADAMTS19, ADAMTS2, ADAMTS20, ADAMTS4, ADAMTS8, ADAP1, ADAP2, ADCY1, ADCYAP1R1, ADGRB1, ADGRD1, ADGRG2, ADGRG6, ADHFE1, ADM, ADM2, ADPRS, ADRA1B, ADRA2B, ADRA2C, ADRB1, ADRM1, ADSS1, AEN, AFAP1L2, AFP, AGAP2, AGL, AGMAT, AHDC1, AHNAK2, AHR, AHRR, AJAP1, AK7, AKAP12, AKAP19, AKAP3, AKNA, ALDH1A1, ALDH1A2, ALDH1A3, ALDH1L2, ALDH2, ALDOC, ALOX12, ALOX5, ALPK3, ALPL, ALS2CL, ALX4, ALYREF, AMIGO2, AMOT, AMY2B, ANGEL1, ANGPTL4, ANK3, ANKRD1, ANKRD18A, ANKRD18B, ANKRD29, ANKRD34B, ANKRD36, ANKRD37, ANKRD63, ANO1, ANO4, ANO5, APOBEC2, APOBEC3B, APOBEC3F, APOBEC3G, APOL1, ARC, ARHGAP18, ARHGAP20, ARHGAP24, ARHGAP27, ARHGAP28, ARHGAP36, ARHGAP40, ARHGAP44, ARHGAP8, ARHGDIG, ARHGEF16, ARHGEF17, ARHGEF2, ARHGEF26, ARL10, ARL4A, ARL4D, ARPC5L, ARRB1, ARRDC3, ARSJ, ART5, ASB11, ASB16, ASIC1, ASMTL, ASPDH, ASPG, ASPNAT, ASRGL1, ASTN1, ASXL3, ATF3, ATF4, ATF7IP2, ATG101, ATP10A, ATP12A, ATP1A2, ATP1A3, ATP1B2, ATP2A1, ATP2A3, ATP2C2, ATP4A, ATP6V0B, ATP6V0D2, ATP7B, ATP8A1, AXL, B3GAT1, B3GNT2, B3GNT3, B3GNT5, B3GNT8, B4GALT6, BAG3, BAHCC1, BAIAP2L1, BAIAP3, BARX1, BARX2, BASP1, BBC3, BBS1, BCAR3, BCAS1, BCL10, BCL11B, BCL2L1, BCL6B, BCL7B, BCORL1, BDNF, BEAN1, BEND4, BEND5, BEX4, BEX5, BHLHE40, BICD1, BICDL2, BLK, BLOC1S2, BMF, BMP2, BMP5, BMP7, BMP8B, BMPER, BNIP1, BNIP3, BOLA1, BOLA3, BRINP2, BRIX1, BRSK2, BSN, BSPRY, BTG1, BTG3, BTNL9, BUD31, C11orf71, C14orf93, C15orf62, C17orf113, C19orf81, C1RL, C1orf115, C1orf167, C20orf204, C2orf92, C3, C3orf38, C3orf52, C5orf46, C5orf63, C6orf163, C7orf57, C8orf34, CA13, CA2, CA8, CABLES1, CABP1, CABYR, CACHD1, CACNA1B, CACNA1C, CACNA1G, CACNA1H, CACNA1I, CACNA2D1, CACNA2D2, CACNA2D3, CACNB2, CACNB4, CACNG8, CADPS, CALCB, CAMK1G, CAMK2B, CAMKV, CAMSAP3, CAND2, CAPN14, CAPN6, CARD14, CARMIL3, CARNS1, CASKIN1, CASP10, CATSPER1, CATSPERG, CAV1, CAVIN3, CBFA2T3, CBLN1, CCBE1, CCDC116, CCDC120, CCDC122, CCDC137, CCDC146, CCDC17, CCDC180, CCDC183, CCDC191, CCDC3, CCDC68, CCDC69, CCDC8, CCDC85C, CCDC86, CCDC88C, CCL26, CCN1, CCN2, CCN5, CCNB3, CCND1, CCND2, CCND3, CCNF, CCNG2, CCSER1, CD19, CD1D, CD207, CD22, CD27, CD274, CD37, CD40, CD72, CD74, CD83, CD8A, CDA, CDC20, CDC42, CDC42BPG, CDC42EP3, CDC42EP5, CDH1, CDH15, CDH22, CDH23, CDH3, CDH6, CDH7, CDHR1, CDIP1, CDK18, CDK6, CDKL2, CDKN1A, CDKN2A, CDKN2AIP, CDKN2B, CDKN2C, CDNF, CDON, CDX2, CEACAM1, CEBPD, CECR2, CELF5, CELSR1, CELSR2, CELSR3, CENPQ, CENPV, CENPX, CEP15, CERKL, CES3, CFAP20, CFAP221, CFAP44, CFAP45, CFAP54, CFAP70, CFAP74, CFAP92, CFD, CFI, CGNL1, CHAC1, CHAD, CHCHD10, CHCHD4, CHD5, CHDH, CHI3L1, CHIC2, CHMP4C, CHRDL1, CHRFAM7A, CHRM3, CHRNA3, CHRNA4, CHRNA7, CHRNB4, CHRNG, CHST13, CHST4, CHST6, CHST8, CIART, CIITA, CILP2, CIMAP1D, CIROZ, CITED1, CKMT1A, CKMT1B, CLCF1, CLCNKB, CLDN1, CLDN18, CLEC18B, CLEC2B, CLEC4F, CLIC1, CLP1, CLSTN2, CLSTN3, CLTRN, CLUL1, CNFN, CNIH3, CNKSR1, CNNM1, CNPY2, CNR1, CNTFR, CNTNAP2, COBL, COCH, COL13A1, COL14A1, COL17A1, COL1A1, COL23A1, COL24A1, COL25A1, COL3A1, COL4A6, COL6A6, COL8A1, COL9A3, COLEC12, COMP, COQ10B, CORO6, COTL1, COX6B2, CP, CPA6, CPAMD8, CPLX1, CPM, CPNE7, CPNE8, CPPED1, CPT1B, CR2, CRABP2, CRACDL, CRACR2A, CRACR2B, CRB2, CRIP3, CRLF1, CRTAC1, CRTC1, CRYGS, CRYM, CSF2, CSPG4, CSPG5, CSRNP1, CSRNP3, CT45A10, CTF1, CTTNBP2, CXCL12, CXCL2, CXCL3, CXCL8, CXXC4, CYB5R2, CYB5R5, CYBA, CYP19A1, CYP1A1, CYP1B1, CYP26B1, CYP2S1, CYP2W1, CYP3A5, CYP4F22, CYP4V2, CYP4X1, DAAM2, DACH2, DAPK1, DAPL1, DARS2, DBH, DCAF5, DCDC2B, DCHS1, DCLK3, DCUN1D3, DDAH1, DDIT3, DDIT4, DDX10, DDX21, DDX39A, DEF6, DENND1C, DENND3, DENND6B, DEPTOR, DERL2, DGKE, DHFR2, DHRS2, DHRS3, DIPK1B, DIRAS1, DIRAS3, DISC1, DISP3, DKK1, DLEC1, DLX4, DMC1, DMD, DMKN, DMRTA1, DNAAF3, DNAH1, DNAH11, DNAH14, DNAH2, DNAH3, DNAH6, DNAH7, DNAI1, DNAI3, DNAJA2, DNAJB1, DNAJB13, DNAJB9, DNAJC5G, DNMBP, DNTTIP2, DOC2A, DOCK10, DOCK2, DOCK8, DOK7, DPH2, DPP4, DPYSL5, DRC3, DRC9, DSC2, DSC3, DSP, DUOX1, DUSP1, DUSP10, DUSP12, DUSP14, DUSP15, DUSP18, DUSP19, DUSP2, DUSP26, DUSP4, DUSP5, DUSP6, DUSP9, DYNC2H1, DZIP3, E2F1, E2F4, E2F7, EBF1, EBF2, EBF3, ECEL1, ECHDC2, EDA, EDA2R, EDARADD, EDN1, EDNRA, EEPD1, EFCAB6, EFHD1, EFR3B, EGFL8, EGLN2, EGR1, EGR2, EGR3, EHBP1L1, EHD4, EHF, EIF3J, ELANE, ELAPOR2, ELAVL2, ELFN1, ELFN2, ELL2, EMB, EMC6, EMC7, EMC9, EMID1, EMILIN3, EML5, EML6, EMP1, EMX1, EN2, ENHO, ENOSF1, ENOX1, ENPP1, ENPP2, ENPP5, ENTPD2, EPB41L1, EPB41L3, EPB41L4B, EPC1, EPHA10, EPHA2, EPHA4, EPHA6, EPHA7, EPHA8, EPHB1, EPHB6, EPHX2, EPO, EPPK1, EPS8L1, EPX, ERBB3, ERBB4, ERI1, ERRFI1, ERVW-1, ESPN, ESPNL, ESR2, ESRRB, ESRRG, ETFBKMT, ETS1, ETS2, ETV1, ETV3L, ETV4, ETV5, EVA1A, EXOC3L1, EXOSC5, EYA1, EYA2, EYS, EZH2, FAAH2, FABP5, FABP7, FAF1, FAM107A, FAM111B, FAM131B, FAM174A, FAM181B, FAM20A, FAM227A, FAM229A, FAM234B, FAM241A, FAM241B, FAM43B, FAM50B, FAM78A, FAM86B1, FASTKD3, FAT2, FBLN2, FBLN5, FBN1, FBN2, FBN3, FBXL16, FBXL19, FBXO10, FBXO2, FBXO27, FBXO45, FCGBP, FCHO1, FDXACB1, FEM1C, FGD3, FGD5, FGF2, FGF5, FGFR2, FGFR3, FGFR4, FGR, FHAD1, FHDC1, FHIP1A, FHIT, FHL2, FIBIN, FIGNL2, FJX1, FLNC, FLOT1, FLT4, FMN2, FMO2, FMO5, FNDC1, FNDC10, FOS, FOSB, FOSL1, FOSL2, FOXC2, FOXD1, FOXE1, FOXI3, FOXN2, FOXN4, FOXO6, FOXP2, FOXQ1, FOXRED2, FPGT-TNNI3K, FRAS1, FREM1, FRK, FRMD1, FRMD3, FRMD4B, FRMD5, FRMD6, FRMPD1, FRMPD3, FSBP, FSIP2, FST, FSTL4, FUOM, FUT3, FUT4, FXYD6, FZD10, FZD9, GABPB1, GABRB3, GABRD, GABRE, GABRP, GABRQ, GADD45A, GADD45B, GADD45GIP1, GAL, GAL3ST1, GAL3ST2, GAL3ST4, GALC, GALM, GALNT12, GALNT13, GALNT14, GALNT16, GALNT18, GALNT6, GALNT8, GALNT9, GALT, GAREM1, GAREM2, GARIN1A, GARIN5A, GARNL3, GAS7, GASK1A, GATA4, GATA5, GBP2, GCHFR, GCSAM, GDF10, GDF15, GDF6, GDF7, GDPD1, GEM, GFI1, GFRA2, GFRA3, GGT1, GGT5, GIPC3, GJA3, GJA5, GLB1L2, GLB1L3, GLDC, GLDN, GLI2, GLIPR1L1, GNAL, GNG11, GNG4, GNGT1, GOLGA6L10, GOLGA8N, GOLGA8O, GOT1, GP1BA, GPC3, GPCPD1, GPLD1, GPR132, GPR155, GPR179, GPR20, GPR27, GPR3, GPR50, GPRC5C, GPRIN3, GPT2, GPX1, GRAMD1B, GRB10, GRB14, GREB1, GREB1L, GREM2, GRHL3, GRID1, GRID2IP, GRIK5, GRIN1, GRIN2B, GRIN2C, GRIN2D, GRIP2, GRM2, GRM4, GRPEL2, GRPR, GSDMB, GSG1L, GSTM2, GSTO2, GSTT2, GSTZ1, GTF2A2, GUCY1A1, GVQW3, GYG2, GYPC, GZF1, H1-2, H1-4, H2AC20, H2AC6, H2AJ, H2BC21, H2BC9, H3-3B, H3C3, H4C5, HAND1, HAND2, HAP1, HAPLN2, HAUS8, HBEGF, HBQ1, HCAR1, HCLS1, HCN4, HDHD3, HECW1, HECW2, HEPH, HERPUD1, HES1, HES2, HES5, HES7, HEXD, HEYL, HFM1, HIC1, HID1, HIF1A, HILPDA, HIVEP3, HKDC1, HLA-DMB, HLA-DOA, HLA-DOB, HLA-DPA1, HLA-DPB1, HLA-DQB1, HLA-DRB1, HMCN1, HMCN2, HMGB2, HMGCLL1, HMGN5, HMOX1, HMX1, HOGA1, HOMER3, HOMEZ, HOOK1, HOXA10, HOXA13, HOXA4, HOXA5, HOXA6, HOXA9, HOXB13, HOXB4, HOXB5, HOXB8, HOXC8, HPCAL4, HPGD, HRAS, HRH1, HRH2, HRK, HS6ST3, HSD17B1, HSD17B6, HSPA12B, HSPA2, HSPA5, HSPA6, HSPA9, HSPB1, HTATIP2, HTR3A, HTR6, HTRA3, HVCN1, HYAL1, HYKK, ICA1L, ICOSLG, ID1, IER2, IER3, IER5L, IFI44, IFITM1, IGDCC3, IGDCC4, IGF2, IGF2BP1, IGFBP3, IGFBPL1, IGIP, IGLON5, IGSF10, IGSF21, IGSF22, IGSF9, IGSF9B, IKZF1, IKZF3, IKZF4, IL10RA, IL11, IL11RA, IL12A, IL12RB2, IL15RA, IL17RD, IL17REL, IL18R1, IL1A, IL1B, IL1RAP, IL20RB, IL3RA, IL6, IL7R, IMPACT, INAVA, INHBA, INHBB, INPP5F, INSL6, INSYN1, INSYN2B, IQANK1, IQCJ-SCHIP1, IQCN, IQSEC2, IQSEC3, IRAK2, IRF2BPL, IRF6, IRF8, IRS2, IRS4, IRX6, ISL1, ISM2, ISYNA1, ITGA2B, ITGA8, ITIH5, ITPRIP, ITPRIPL1, JAG2, JAK3, JCAD, JDP2, JMJD6, JPH1, JPH3, JPH4, JRK, JUN, JUNB, KANK3, KANTR, KBTBD11, KBTBD2, KBTBD8, KCMF1, KCNA1, KCNA2, KCNAB1, KCNAB3, KCNB1, KCNB2, KCNC1, KCNC3, KCNC4, KCNG3, KCNH3, KCNH4, KCNIP2, KCNJ1, KCNJ10, KCNJ11, KCNJ12, KCNJ5, KCNJ8, KCNK1, KCNK5, KCNN1, KCNN3, KCNN4, KCNQ1, KCNQ2, KCNQ3, KCNQ4, KCNS1, KCNT1, KCTD12, KCTD19, KCTD4, KCTD8, KDM8, KDR, KHDRBS3, KIAA1614, KIAA1671, KIAA1755, KIF12, KIF17, KIF19, KIF1A, KIF25, KIF26A, KIF26B, KIT, KLC3, KLF10, KLF11, KLF15, KLF2, KLF4, KLF5, KLF6, KLF7, KLHDC1, KLHL14, KLHL29, KLHL3, KLHL41, KLK10, KLK4, KLK7, KLK8, KLRG2, KNDC1, KREMEN1, KRT13, KRT16, KRT18, KRTAP19-1, KSR2, L3MBTL1, LACC1, LAMA1, LAMA3, LAMC3, LAMP3, LARGE1, LARGE2, LARP6, LBHD1, LBX1, LBX2, LCA5L, LCN15, LCNL1, LDB3, LDHA, LDHD, LECT2, LGALS1, LGI1, LGI2, LGI3, LGR5, LHX4, LHX6, LIF, LIMS2, LIN28B, LINGO1, LINGO2, LINGO3, LIPG, LMF1, LMOD1, LMTK1, LMTK3, LMX1B, LONRF1, LOXL4, LPAR1, LPAR3, LPAR4, LPIN3, LPL, LRATD2, LRFN1, LRMDA, LRP1, LRP12, LRP2, LRRC10B, LRRC2, LRRC3, LRRC32, LRRC34, LRRC37A2, LRRC46, LRRC4B, LRRC56, LRRC61, LRRC7, LRRC71, LRRC75B, LRRC9, LRRK1, LRRN2, LSAMP, LSM10, LSMEM1, LSR, LTB4R, LTB4R2, LTF, LTK, LUM, LURAP1L, LY6K, LYNX1, LYPD6B, LYRM9, LYSMD2, MACIR, MAD2L1BP, MAFF, MAFK, MAGEA6, MAGEB2, MAGEL2, MAGI2, MAK16, MAL2, MANF, MAP1A, MAP2K6, MAP3K15, MAP4K1, MAP7, MAP7D2, MAPK15, MAPK4, MAPK6, MAPK8IP2, MAPT, MARVELD3, MASP2, MAST3, MAT1A, MATK, MBIP, MC1R, MCF2L, MCL1, MCOLN3, ME1, MED10, MED8, MEGF10, MEGF11, MEGF8, MEIOSIN, MELTF, MERTK, METTL24, MFAP2, MFAP4, MFSD2A, MGARP, MGAT3, MGLL, MICA, MISFA, MITF, MLXIPL, MMEL1, MMP11, MMP15, MMP24, MMP25, MNX1, MOB3B, MOCOS, MORN1, MPP7, MPPED1, MPPED2, MR1, MRM1, MRPL17, MRPL33, MRPL54, MRPS24, MRTFB, MRTO4, MS4A3, MSANTD3, MSH5, MSI1, MT-ATP8, MT-ND6, MTERF2, MTHFD1L, MTHFD2, MTHFD2L, MTHFR, MTLN, MTSS1, MTUS1, MUC3A, MVB12B, MXD1, MXRA8, MYBL1, MYBPC2, MYC, MYCBPAP, MYCL, MYEOV, MYH11, MYH14, MYH7B, MYL12A, MYL12B, MYLIP, MYO1D, MYO1F, MYO3A, MYOM2, MYT1, N4BP3, NAALAD2, NALF2, NANOS1, NAP1L2, NAP1L3, NAPSA, NAT1, NAV3, NBPF20, NCR3LG1, NDRG2, NDUFAF2, NDUFB7, NDUFV2, NECAB1, NECAB2, NECTIN3, NEDD4, NEDD9, NEIL1, NEK9, NELL1, NELL2, NET1, NETO2, NEURL1, NEURL1B, NEXMIF, NEXN, NFAM1, NFASC, NFATC1, NFATC4, NFIL3, NFKBIA, NFKBIB, NFKBIE, NFKBIZ, NGEF, NGFR, NHS, NHSL2, NID2, NINL, NIP7, NIPAL1, NIPAL2, NIPSNAP3B, NKAIN1, NKD1, NKD2, NKX1-2, NKX2-2, NKX2-4, NKX2-5, NKX2-8, NKX3-2, NLGN4X, NLRC3, NLRP6, NME1, NME9, NMRAL1, NMUR1, NOC3L, NOCT, NOG, NOL12, NOL7, NOP16, NOS2, NOVA2, NOXRED1, NPAS1, NPIPB9, NPNT, NPPC, NPTX1, NPTX2, NPY1R, NR0B1, NR1D1, NR2C2AP, NR5A1, NR5A2, NRBF2, NREP, NRG1, NRG4, NRXN2, NRXN3, NSG1, NT5C1A, NT5E, NTM, NTN4, NTN5, NTNG2, NTRK1, NTRK2, NTRK3, NTSR1, NUAK2, NUDT10, NUDT7, NUP62CL, NUPR1, NUTM2A, NUTM2B, NUTM2D, NWD1, NXT1, NYNRIN, OAS2, OBSCN, OCA2, OCIAD2, ODAD1, ODAD3, ODC1, OGDHL, OLFM1, ONECUT2, ONECUT3, OPRD1, OPRL1, ORC6, ORM2, OSER1, OSGIN2, OSR1, OTOG, OTUD7A, OTX2, OXCT1, P2RX2, P2RY1, P2RY2, P4HA3, PABPC4L, PACSIN1, PADI2, PAIP2B, PAK1IP1, PAK3, PALD1, PALM2AKAP2, PAMR1, PAN2, PAPLN, PAPPA, PAPSS2, PAQR5, PARD6G, PARM1, PARP12, PARP15, PARP8, PARVB, PAX1, PAX2, PAX3, PCBP3, PCDH1, PCDH10, PCDH19, PCDH8, PCDH9, PCDHB12, PCDHB13, PCDHB3, PCDHGA11, PCDHGA2, PCDHGC4, PCGF1, PCP2, PCSK5, PCSK6, PCYT1B, PDE1B, PDE2A, PDE3B, PDE4B, PDE4D, PDE5A, PDIA2, PDK4, PDLIM1, PDP1, PDPN, PDRG1, PDX1, PDZD7, PELO, PERP, PEX11G, PFDN2, PFKFB2, PGAP4, PGM5, PGR, PHACTR1, PHACTR3, PHC2, PHF24, PHF5A, PHGDH, PHKA1, PHKA2, PHLDA1, PHLDA2, PHOSPHO1, PHOSPHO2, PHYHD1, PI15, PIK3AP1, PIK3C2B, PIK3R5, PILRB, PIM1, PIP5K1A, PIWIL4, PJVK, PKD1L1, PKIB, PKNOX2, PKP2, PLA2R1, PLAC1, PLAC9, PLAUR, PLCB2, PLCB4, PLCG2, PLCH1, PLCH2, PLCXD1, PLCXD2, PLD6, PLEKHA5, PLEKHA6, PLEKHF2, PLEKHG3, PLEKHG4, PLEKHG4B, PLEKHG6, PLEKHH1, PLIN1, PLIN2, PLIN4, PLIN5, PLK2, PLK3, PLK5, PLLP, PLP2, PLPP3, PLPP4, PLPP6, PLPP7, PLPPR3, PLTP, PLXDC1, PLXDC2, PLXNC1, PMEL, PMEPA1, PMFBP1, PMP22, PNMA3, PNMT, PNO1, PNPLA3, PNPLA4, PODNL1, PODXL2, POLN, POLR1C, POLR1G, POLR2H, POLR2J3, POLR3C, POU3F1, POU4F1, POU5F1, PPARA, PPARG, PPAT, PPEF1, PPFIA4, PPFIBP2, PPIB, PPL, PPM1H, PPM1L, PPM1N, PPP1R14A, PPP1R14C, PPP1R15A, PPP1R16B, PPP1R18, PPP1R1A, PPP1R35, PPP1R3B, PPP1R3C, PPP2R2C, PPP4R4, PPRC1, PRAME, PRDM1, PRDM13, PRIMA1, PRKAG2, PRKCB, PRKCE, PRKCG, PRKCQ, PRKCZ, PRKG1, PRKG2, PRMT1, PROB1, PROK2, PROX2, PRR33, PRR35, PRR5, PRRT3, PRRT4, PRSS16, PRSS53, PRUNE2, PRXL2A, PSD2, PSD4, PSMA7, PSMB6, PSMC3, PSMC4, PSMC5, PSMD5, PSPH, PSTPIP2, PTCH1, PTER, PTGDS, PTGER1, PTGER2, PTGES, PTGIS, PTGR2, PTGS2, PTH1R, PTHLH, PTK2B, PTP4A3, PTPN22, PTPN3, PTPN5, PTPN6, PTPRE, PTPRM, PTPRN2, PTPRR, PTPRZ1, PTRH2, PTX3, PUM3, PUS7L, PVR, PVRIG, PWP2, PWWP3B, PXDC1, PXYLP1, PYGB, QNG1, QPCT, QPRT, QRFPR, RAB11FIP1, RAB11FIP4, RAB26, RAB32, RAB39A, RAB3D, RAB4B, RAB7B, RABGGTB, RABL2A, RADIL, RADX, RAG1, RALGPS1, RAMP1, RANBP17, RANGRF, RAP1GAP2, RAPGEF5, RASA4, RASAL1, RASD1, RASD2, RASEF, RASGEF1A, RASGEF1C, RASGRF1, RASGRF2, RASGRP1, RASGRP2, RASGRP3, RASL11A, RASSF1, RASSF8, RBFOX3, RBM11, RBM23, RBM43, RBP1, RCAN1, RCCD1, RCE1, RCN3, RDH10, RDH16, REEP1, RELB, REPS2, RERG, RET, RFC2, RGL4, RGMA, RGMB, RGS16, RGS3, RGS4, RGS5, RGS8, RGS9, RHBDL1, RHBDL3, RHCE, RHOF, RIBC2, RIMBP2, RIMS4, RIPK2, RIPK4, RIPPLY3, RIT1, RND3, RNF103-CHMP3, RNF125, RNF128, RNF139, RNF152, RNF19B, RNF207, RNF208, RNF25, RNF32, RNF39, RNF41, ROR1, RP9, RPE65, RPL22L1, RPL30, RPL35, RPL39L, RPL3L, RPP25, RPRML, RPS19BP1, RPS4Y1, RPS6KA6, RPS6KL1, RRAD, RRM2, RRP12, RRP9, RRS1, RSL24D1, RSPH9, RSPO1, RSPO2, RSPO4, RTBDN, RTN4RL1, RTN4RL2, RUNX1, RYBP, RYR1, RYR2, S100A11, S100A16, S100A2, S100A3, S100A6, S100Z, S1PR1, SACK1H, SAGE1, SALL2, SAMD11, SAMD15, SAMD5, SARDH, SATB1, SAXO4, SAXO5, SBK1, SBSPON, SCARA5, SCARB1, SCARF1, SCGB3A2, SCN2A, SCN4A, SCN5A, SCTR, SCUBE1, SCUBE3, SDC4, SDK2, SEC14L1, SEC14L5, SECTM1, SELENBP1, SELENOK, SELENOM, SELENOS, SEMA3D, SEMA3E, SEMA3F, SEMA3G, SEMA4A, SEMA4G, SEMA6A, SEMA6C, SEMA6D, SERF1B, SERPINA3, SERPINB1, SERPINB8, SERPINB9, SERPINE1, SERPINF1, SERPING1, SERTAD1, SERTAD3, SERTM1, SEZ6L, SGK1, SGPP2, SGSM1, SH2D2A, SH2D3A, SH2D3C, SH3GL2, SHANK2, SHC4, SHCBP1, SHISA3, SHISA7, SHISA8, SHISAL1, SIAE, SIAH1, SIAH2, SIGIRR, SIGLEC10, SIK1, SIM1, SIM2, SIX1, SIX2, SKOR1, SLAMF9, SLC12A7, SLC12A8, SLC13A3, SLC13A4, SLC16A10, SLC16A13, SLC16A6, SLC16A9, SLC17A7, SLC18A3, SLC19A3, SLC1A4, SLC1A5, SLC20A1, SLC22A11, SLC22A15, SLC22A31, SLC22A5, SLC23A3, SLC24A1, SLC24A4, SLC25A25, SLC25A27, SLC25A48, SLC29A2, SLC2A1, SLC2A10, SLC2A12, SLC2A3, SLC2A4, SLC30A2, SLC33A1, SLC34A3, SLC38A3, SLC39A4, SLC3A2, SLC40A1, SLC44A2, SLC47A1, SLC4A11, SLC4A4, SLC4A7, SLC51A, SLC5A5, SLC60A1, SLC6A1, SLC6A11, SLC6A15, SLC6A16, SLC6A17, SLC6A20, SLC7A3, SLC7A5, SLC7A7, SLC7A8, SLC8A1, SLC8A2, SLC8A3, SLC9A3, SLC9B2, SLCO4C1, SLFN11, SLFN12, SLFNL1, SLIT1, SLIT2, SLITRK3, SLITRK5, SMAD7, SMAD9, SMARCE1, SMC1B, SMIM1, SMIM10L2A, SMIM10L2B, SMIM11, SMIM45, SMN1, SMOC1, SMOX, SMPDL3B, SMTNL2, SNAI3, SNAP91, SNAPC1, SNCA, SNCB, SNED1, SNORC, SNPH, SNX18, SOCS1, SORCS1, SORCS2, SOWAHA, SOX10, SOX2, SOX21, SOX7, SOX8, SP6, SPACA9, SPATA18, SPDYC, SPDYE2, SPDYE2B, SPDYE6, SPEF2, SPINK1, SPINK2, SPINT2, SPMIP1, SPMIP8, SPN, SPNS2, SPOCK1, SPOCK2, SPON1, SPON2, SPP1, SPRY1, SPRY2, SPRY4, SPSB4, SPTB, SPTBN4, SPTBN5, SRCIN1, SRFBP1, SRGAP3, SRPK3, SRPX2, SRSF3, SSPN, SSTR2, SSTR5, ST3GAL1, ST3GAL4, ST3GAL6, ST6GAL1, ST6GALNAC2, ST6GALNAC3, ST8SIA4, ST8SIA6, STAB1, STAG3, STAT4, STAT6, STC1, STEAP2, STK17A, STK32A, STK40, STKLD1, STON2, STOX1, STOX2, STRADA, STUM, STX1A, STX1B, STXBP2, STXBP5L, STXBP6, SUGCT, SULF1, SULT1A1, SULT1C2, SULT1C4, SULT4A1, SUPV3L1, SUSD2, SUSD5, SWSAP1, SYCP2, SYK, SYN2, SYN3, SYNDIG1, SYNGR1, SYNPO, SYNPO2, SYP, SYT12, SYT13, SYT15, SYT17, SYT2, SYT3, SYT6, SYT7, SYT9, SYTL1, SYTL5, TACR1, TAMALIN, TBC1D10C, TBX1, TBX15, TBX18, TBX2, TBX20, TC2N, TCEANC2, TCF24, TCIM, TCN1, TDRD6, TEC, TECTA, TEKT3, TENM4, TENT4B, TES, TESC, TESMIN, TEX15, TEX19, TEX52, TFAP2C, TFAP4, TFB2M, TFCP2L1, TGFA, TGFB3, TGFBR2, TGFBR3, TGIF1, TGM2, THAP1, THEMIS2, THUMPD2, TIAM1, TICAM1, TIGD4, TIMM10, TIMM23B, TIMM8B, TJP3, TLCD2, TLR4, TLR5, TLX2, TMEFF1, TMEM11, TMEM126A, TMEM132B, TMEM132E, TMEM143, TMEM144, TMEM145, TMEM150C, TMEM158, TMEM178B, TMEM179, TMEM216, TMEM220, TMEM229B, TMEM254, TMEM266, TMEM35A, TMEM37, TMEM52, TMEM63C, TMEM74B, TMEM79, TMEM92, TMEM98, TMOD1, TMPRSS13, TMSB10, TMSB15B, TMT1A, TMTC1, TNF, TNFAIP3, TNFRSF10B, TNFRSF11A, TNFRSF12A, TNFRSF13C, TNFRSF8, TNFSF18, TNFSF4, TNFSF9, TNS1, TOR2A, TOX2, TP53I11, TP53INP2, TPBGL, TPD52L1, TPK1, TRA2B, TRABD2A, TRAF1, TRAF4, TRIB3, TRIL, TRIM36, TRIM45, TRIM58, TRIM59, TRIM6, TRIM66, TRIM71, TRIM8, TRMT9B, TRNT1, TRPV4, TRPV6, TSC22D2, TSHR, TSHZ1, TSHZ2, TSKS, TSPAN11, TSPAN12, TSPAN18, TSPAN19, TSPAN7, TSPEAR, TSPOAP1, TSSK3, TSSK4, TTC21A, TTC39A, TTI2, TTLL3, TTLL6, TTN, TTYH2, TUB, TUBA1A, TUBB2A, TUFT1, TULP2, TUNAR, TUSC1, TWIST2, TWNK, TXNDC17, TXNIP, TXNL4B, TYW1B, UAP1, UBALD2, UBE2B, UBE2J1, UBE2QL1, UBE2S, UBN2, UCN2, UCP2, UGCG, UGT3A2, ULBP1, ULBP2, UNC5A, UNC5CL, UPP1, UQCRQ, USH1C, USH1G, USP2, USP43, USP44, USP51, USP53, UTP15, UTS2R, VAMP2, VAMP8, VASH1, VASH2, VAT1L, VAV1, VAV3, VAX1, VCAM1, VCAN, VDR, VEGFA, VGF, VIPR1, VIT, VRK2, VSIR, VSTM2B, VSTM2L, VSTM4, VTCN1, VWA7, VWDE, WDR3, WDR31, WDR43, WDR74, WDR86, WDR93, WEE1, WEE2, WIPF3, WNK2, WNT11, WNT2B, WNT3A, WNT6, WNT8B, WSCD1, WT1, XBP1, XKR4, XPNPEP3, XYLB, XYLT1, YOD1, YPEL1, YPEL4, YRDC, ZAN, ZBED6, ZBTB16, ZBTB2, ZBTB25, ZBTB49, ZBTB8A, ZBTB8B, ZC3H12A, ZC3HAV1L, ZDHHC11, ZDHHC11B, ZDHHC19, ZDHHC22, ZFAND2A, ZFHX2, ZFP14, ZFP36, ZFP36L2, ZFP69, ZIC3, ZIC4, ZIK1, ZMAT1, ZNF14, ZNF215, ZNF217, ZNF256, ZNF267, ZNF329, ZNF365, ZNF366, ZNF367, ZNF385B, ZNF385D, ZNF397, ZNF410, ZNF416, ZNF433, ZNF44, ZNF441, ZNF442, ZNF443, ZNF483, ZNF488, ZNF497, ZNF512, ZNF530, ZNF540, ZNF546, ZNF547, ZNF551, ZNF552, ZNF563, ZNF57, ZNF586, ZNF589, ZNF597, ZNF622, ZNF625, ZNF627, ZNF629, ZNF630, ZNF649, ZNF669, ZNF671, ZNF682, ZNF697, ZNF700, ZNF703, ZNF711, ZNF717, ZNF724, ZNF726, ZNF747, ZNF799, ZNF823, ZNF837, ZNF843, ZNF844, ZNF862, ZNF878, ZNF891, ZNF90, ZNF93, ZSCAN10, ZSCAN23, ZSCAN30, ZYG11A
